Paper: PMC4783650
Gene lists read by software from the paper's tables and supplementary files (Rummagene). Names were converted to human gene symbols, whatever the organism studied; row order is not kept.

Column: expanim-65-045.nxml--Gene
Caption: at 57°C to 65°C for 30 s, and elongation at 72°C for 30 s (**Table 1**)  Primer sequences used in RT-PCRTUBB3ReverseNEFMMAP2GFAPHPRT
Genes (5): HPRT1, TUBB3, MAP2, NEFM, GFAP
